Paper: PMC12343427
Source: Rummagene, which extracts columns of genes from supplementary tables. Genes are given as human symbols even where the study used another organism, and not in the table's order.

Column: 44154_2025_243_MOESM1_ESM.docx-1-Genes
Genes (7): ACSL1, ACOX1, FABP3, SCD, ACAA1, CPT1A, EHHADH

Column: 44154_2025_243_MOESM1_ESM.docx-2-Antibody
Genes (6): ACOX1, CPT1A, EHHADH, ACSL1, ACAA1, SCD
